Gene lists read by software from the paper's tables and supplementary files (Rummagene). Names were converted to human gene symbols, whatever the organism studied; row order is not kept.

Genes (24): EMC7, KDM4C, ERCC3, ACTG1, CHMP2A, KCNMA1, CDC6, EIF2B4, HMGA1, GUSB, FLNA, BIRC5, DOCK3, CENPF, HPRT1, HELLS, DNAJC14, FSCN1, COG7, ECT2, CDC42SE2, G6PD, BATF3, EXO1
Column: gkae239_supplemental_file.pdf-0-Gene

Genes (20): SUN2, PPIA, STAT5A, TRIO, POLD1, TLK2, RICTOR, SEPTIN5, MRPS5, NCOR2, MSH6, USP22, TNFRSF8, MCM5, SF3A3, PPIF, MTMR14, REEP5, XRCC6, RHOA
Column: gkae239_supplemental_file.pdf-1-KMT2C

Genes (16): MSH6, POLD1, RPL13A, KLHL21, USP22, ATRX, HMGA1, CHMP2A, RAD23A, CDC42SE2, STAT5A, RHOA, NABP1, RFWD3, SNRPN, NCOR2
Column: gkae239_supplemental_file.pdf-4-KDM4C

Paper: PMC11194065
